Paper: PMC12580880 (part 3 of 20)
Source: Rummagene, which extracts columns of genes from supplementary tables. Genes are given as human symbols even where the study used another organism, and not in the table's order.

Column: CAS-116-3066-s010.xlsx-Prostate_up-Prostate_M_201
Genes (49): ANKRD55 CACNA1I CALHM6 CCL3 CCL3L3 CCL4 CCL4L2 CD151 CD69 CD7 CERKL CST7 CTLA4 CTSW CXCR4 CYTIP ERMN GNLY GPR171 GPR65 GPRIN3 GZMB GZMM HASPIN IKZF1 IL18RAP IL2 IL7R ITGA4 ITGAX ITK KLRD1 NKG7 OLR1 PRF1 PTPN22 PTPRC RASGRP1 RGS1 RTP5 RUNX3 S100Z SLFN14 SREBF2 TBX21 TNFRSF9 TPRG1 XCL1 ZBED2

Column: CAS-116-3066-s010.xlsx-Prostate_up-Prostate_M_2134
Genes (47): ANKK1 ARMC7 C2orf68 CCIN CDNF CFAP57 COL4A1 COQ6 DACT1 GEM GSTA4 IL33 ITPRIP KYAT1 LILRA5 LIN7B LXN MAP3K8 MCL1 MSN MYH9 NUP210L NVL PAPPA PICALM PLOD2 PLXNA4 RASA3 RFESD RNASE10 S1PR3 SAMSN1 SERPINE1 SERPINH1 SH3RF3 SLC9B2 SRGN STC2 STKLD1 STOM SWSAP1 TACO1 TATDN3 YWHAH ZC3HC1 ZNF18 ZNF30

Column: CAS-116-3066-s010.xlsx-Prostate_up-Prostate_M_2137
Genes (15): AFAP1 ALKBH6 CCDC138 CTTNBP2NL FGF2 GLS IL6ST KIRREL1 NUMB PALM2AKAP2 RNF169 RPP25L SMC1B SMUG1 TXN2

Column: CAS-116-3066-s010.xlsx-Prostate_up-Prostate_M_2155
Genes (36): ABCA6 ADAMTS12 ARMC2 ATP8B3 BST1 CBLN3 CD302 CEP19 CFAP20DC CNPY4 CPEB1 CYTL1 DDX60 DRP2 ECM2 FCGRT GALC GLT8D2 GPX8 IL16 ISLR LRFN5 MXRA8 OLFML1 PDGFRA PLA2R1 PLXDC2 PTGES3L-AARSD1 RADIL SAXO4 SFXN4 SIAH3 SMPDL3A TMEM35B YPEL4 ZNF423

Column: CAS-116-3066-s010.xlsx-Prostate_up-Prostate_M_23
Genes (303): A2M ABCG4 ACVRL1 ADAMTS10 ADAMTS18 ADAMTSL2 ADCY3 AGFG2 AIDA AIRE AK1 AKR1B1 ANXA13 APOD ARHGEF40 ASPG BBS5 BRSK1 C14orf132 C14orf180 C1QTNF1 C1R C1S C3 CALHM2 CAMKK1 CAVIN3 CCDC13 CCDC184 CCDC66 CCDC85A CD46 CD47 CDC42EP2 CDCA3 CDKN2AIP CEP135 CEP70 CH25H CHRD CHST1 CHST7 CHSY3 CLEC2B CLMP CLTRN CMTM3 COL15A1 COL5A2 CORO7 CPNE2 CRNKL1 CSGALNACT2 CTSA CTSC DECR2 DIO3 DLG4 DNM1 DOK6 DPYD DPYSL2 DSE DUSP7 DZIP1L EFEMP2 ELANE ELN EMP3 ENPP2 EPHB2 EXOC3L4 EXT2 FAM219A FAM43B FAM90A13 FAM90A15 FAS FGD1 FGD5 FGF10 FGF11 FGF7 FHIT FIGLA FKBP10 FLRT2 FLVCR1 FXYD2 FXYD5 GAD2 GBGT1 GBP7 GFPT2 GGT5 GLIS2 GNB3 GNS GOLGA8M GPD1L GPR157 GPR173 GPR19 GPRC5B GRK5 GRM3 GSE1 GSTM3 GTPBP10 HEG1 HGF HIC1 HOATZ HTRA2 HUNK IFFO1 IGF2R IHO1 IL27 ITLN2 JAG1 KCNRG KIF26A KRT222 LAMB4 LASP1 LBX2 LETM2 LGALS1 LHX2 LIMK1 LINGO1 LMAN2L LONP2 LOX LOXL1 LPAR1 LPCAT1 LRP1 LRRC4B LRRC55 MAN1A1 MAP3K12 MAPK7 MCOLN1 MCUB MGP MICAL1 MICB MMP23B MRPL11 MSC MXD3 MYO18A NCKAP5L NFATC4 NLGN2 NOTCH3 NOTCH4 NRGN NRM NRP1 NRSN2 NUMBL OR13J1 P3H1 P3H3 PALD1 PCDHA10 PCDHA2 PCDHA3 PCDHA6 PCDHB10 PCDHB11 PCDHB12 PCDHB13 PCDHB14 PCDHB16 PCDHB2 PCDHB3 PCDHB4 PCDHB6 PCDHB7 PCDHB8 PCDHB9 PCDHGA1 PCDHGA2 PCDHGA4 PCDHGA5 PCDHGA9 PCDHGB1 PCDHGB2 PCDHGB3 PCSK5 PDCD1LG2 PDE6D PDGFRB PEX3 PHACTR1 PHLDB1 PIKFYVE PLK2 PLXND1 PMM1 POLR2J2 POLR2J3 PPP1R3F PPP1R9B PPT2 PRAF2 PRCP PRKCD PRPH PRRG3 PRRX2 RAB11FIP3 RAB11FIP5 RAB34 RAB42 RARRES2 RASA4 RASA4B RASL11A RBM44 RCN3 RFLNB RILPL1 RIMKLA RIPOR3 RNF141 RPAP1 RPL36A-HNRNPH2 S1PR2 SATB1 SEC31B SEMA3C SEPTIN4 SERPINF1 SERPING1 SHANK3 SHC3 SLAIN1 SLC2A13 SLC9A8 SLFN11 SNX3 SOCS1 SPATA9 SPDYE2 SPDYE2B SPDYE6 SRR SSTR2 STXBP1 TDRD10 TFAP2B TFB2M TFPI TGFB1 TGFBR2 TH TIAM1 TIMCC TLR9 TMEM176A TMEM176B TMEM51 TMEM63C TMTC1 TMX3 TNFSF13B TNFSF14 TPP1 TRABD2B TRPV2 TSPAN4 UPK3BL1 USP35 VCAN VCF1 VCX3B VMO1 VWA5A WFDC3 XPNPEP2 XXYLT1 ZFYVE28 ZNF134 ZNF154 ZNF304 ZNF418 ZNF426 ZNF45 ZNF549 ZNF551 ZNF592 ZNF611 ZNF671 ZNF682 ZNF700 ZNF708 ZNF853 ZSCAN32

Column: CAS-116-3066-s010.xlsx-Prostate_up-Prostate_M_312
Genes (58): A2M ANXA13 C1R C1S C3 CCDC66 CDKN2AIP CH25H CHRD COL15A1 CSGALNACT2 CTSA CTSC EPHB2 FGF7 FHIT FXYD5 GFPT2 GNS GPD1L HEG1 HGF HUNK IGF2R IL27 LRP1 MCUB MGP MICB MSC NRM NRP1 PMM1 PRKCD RAB42 RASL11A RFLNB RNF141 SERPINF1 TGFBR2 TMTC1 TNFSF13B TNFSF14 TPP1 TRABD2B VCAN VWA5A ZNF134 ZNF154 ZNF304 ZNF426 ZNF45 ZNF549 ZNF551 ZNF611 ZNF671 ZNF682 ZSCAN32

Column: CAS-116-3066-s010.xlsx-Prostate_up-Prostate_M_37
Genes (382): ABHD10 ABHD14A ABHD14B ACAD10 ACKR1 ACTMAP ADA ADCK2 ADCY2 ADCYAP1 ADGRG3 ADM5 ADO ADORA1 AFAP1 AGPAT5 AHCTF1 AIFM3 ALKBH6 AMACR ANKK1 ANKRD31 ANKZF1 ANXA5 AP1S2 APLNR APOL1 APOLD1 AREG ARHGAP17 ARHGAP29 ARMC7 ASXL1 ATF6B ATG2B ATP10A AVEN BAALC BCAS3 BCL6B BEST1 BIRC7 BLID BMP1 BMP2 BNIP2 BRD7 C1orf198 C2orf68 CA4 CALB2 CALU CAMKV CBL CCDC122 CCDC138 CCDC15 CCDC24 CCIN CCL13 CCR7 CCRL2 CD55 CD93 CDADC1 CDNF CEBPA CEP95 CFAP184 CFAP57 CHEK2 CIRBP CLASP1 CLDN5 CLDND1 CLEC10A CLIC2 CMA1 COL12A1 COL4A1 COMMD9 COQ6 COXFA4L2 CSF2RB CTSG CTSL CTTNBP2NL CYP19A1 DACT1 DDX25 DDX5 DENND5A DEPP1 DIPK1C DLC1 DLL4 DMAP1 DOC2B DYNLT5 ECSCR EFCAB6 EFR3B EHD4 EIF1B EMP1 ENG ENOSF1 ENTREP1 ENY2 EPB41L3 ERCC2 ERGIC3 ESYT2 F2RL3 FAM110D FAM167B FAM186A FBF1 FCER1A FCGR2B FCGR2C FCSK FGF2 FLT1 FMNL2 FN1 FTL FUNDC1 G2E3 GAA GALNT18 GEM GJA4 GJA5 GLDN GLS GNG12 GPR142 GPR180 GPR4 GRB10 GRB2 GSTA4 GTF2IRD2 GUSB HDC HDDC3 HEATR5A HNRNPH3 HPS4 HS2ST1 HSD3B7 HTR7 IFITM2 IGFBP4 IL15 IL15RA IL33 IL33R IL3RA IL6ST ITPRIP JRK KCNG2 KCNK15 KDM4A KIF19 KIRREL1 KRABD4 KYAT1 LEMD3 LGI2 LILRA5 LIN7B LMF1 LOXL2 LPXN LRRC32 LRRC37A3 LXN LZTS1 M6PR MACO1 MAGIX MAMLD1 MAN1B1 MAN2A1 MAP3K8 MAPK8 MAPKAP1 MAS1L MCL1 MCTP1 MED21 MED7 MEF2A MFAP3 MGST2 MINAR1 MMRN1 MOCOS MORN1 MORN4 MOSMO MSN MX2 MYH9 MYL12BP2 MYO5A NAGPA NEMP1 NFATC1 NFKBIL1 NIN NOS3 NOXA1 NPY4R2 NQO2 NUMB NUP210L NVL OGFOD2 OSER1 OSGIN2 OTUD7B PALM2AKAP2 PAPPA PATZ1 PCDH12 PCDH17 PDE8A PGM1 PHF21A PHLPP1 PICALM PIDD1 PIK3R3 PLEKHA8 PLEKHG1 PLEKHG2 PLOD2 PLXNA1 PLXNA4 POLL POLM POLR3K PON3 POP5 PRKCSH PROCR PROS1 PROX1 PRR5L PRXL2C PTPRE PXMP4 RAB30 RAB3IL1 RAPGEF5 RASA3 RASSF8 RB1 RBM17 RBP5 RCVRN RECQL5 RELL1 REV3L RFESD RIC3 RNASE10 RNF169 ROGDI RPAP3 RPP25L RRAGC S1PR1 S1PR3 SAMD4A SAMSN1 SAXO2 SCARF1 SDCBP SEMA6B SERPINB9 SERPINC1 SERPINE1 SERPINE2 SERPINH1 SESN3 SH2B2 SH2B3 SH3BP5 SH3GLB2 SH3RF3 SHMT1 SLC10A6 SLC15A3 SLC17A9 SLC35E3 SLC9A3 SLC9B2 SLCO4A1 SMC1B SMC5 SMUG1 SMYD4 SNRK SNRNP35 SPAG9 SPART SPATA24 SPNS2 SPRY1 SPSB1 SPSB3 SRGAP1 SRGN ST3GAL5 STC1 STC2 STK3 STKLD1 STOM STX11 SUFU SUOX SWSAP1 TACO1 TACR1 TAF4 TAS1R1 TATDN3 TCF15 TCF19 TEX10 TEX22 TEX30 TGFBI THBD THBS2 TKTL1 TLL1 TM4SF4 TMEM131 TMEM151B TNFRSF1B TNFSF9 TNKS TOR1A TPP2 TTL TWIST1 TXN2 UBR2 UBR5 UPP1 USP24 USP9X VCAM1 VEGFC WSB1 WWC2 YWHAH ZBED8L ZC3HC1 ZNF18 ZNF226 ZNF285 ZNF30 ZNF320 ZNF385C ZNF385D ZNF443 ZNF497 ZNF527 ZNF561 ZNF571 ZNF630 ZNF726 ZNF76 ZNF823

Column: CAS-116-3066-s010.xlsx-Prostate_up-Prostate_M_396
Genes (70): ADD2 ADGRL4 ANGPT2 ARHGAP31 ASB9 AVPR2 BMP6 CAPN11 CBX2 CCDC102B CCL26 CCM2L CDA CFI CHAF1B CNR1 DIPK2B ELMO1 ETS1 FAR2 FHL5 FLI1 FOLR3 FYN GIMAP1 GIMAP4 GIMAP5 GIMAP6 GIMAP7 GIMAP8 GNB4 GNG11 HHEX HLX HOXD3 HOXD4 HOXD8 HSPA12B IGHMBP2 LDB2 LEF1 LHX6 LOXHD1 LRRC3B LY96 NRROS PIP4K2A PLCG2 PZP RAPGEF4 RNF125 ROBO4 SAMHD1 SEMA5B SHE SHROOM4 SPATA31H1 SULT1A4 SWAP70 TCF4 TLDC2 TLR4 TMEM273 TMEM44 TNS2 USHBP1 VN1R1 VWF WSCD1 ZNF366

Column: CAS-116-3066-s010.xlsx-Prostate_up-Prostate_M_4
Genes (341): A4GALT ABCA1 ABCB6 ABHD3 ACSL5 ADAMTS14 ADAMTS15 ADAMTS4 ADCY6 ADGRE5 ADORA2A AIRIM ALPK1 ANO4 AR ARHGEF3 ARID5A ARID5B ARRDC3 ATG7 ATP11A B4GALT5 BATF3 BAZ1B BBOX1 BCDIN3D BCL6 BCR BDKRB1 BDKRB2 BHLHE40 BMAL2 BMP2K C11orf96 C19orf12 C1GALT1 C1RL C1orf21 C2CD4B C4A C4B CACNA1D CALML4 CASP10 CCDC32 CCDC71L CCL11 CCL19 CCN4 CCP110 CD44 CD59 CDC7 CDKN3 CEBPB CEBPD CELF1 CERS1 CFAP251 CFAP68 CHI3L1 CHIT1 CHST11 CHST12 CISH CLSTN3 CMIP CMTM7 CNIH4 COL18A1 COL27A1 CRTC3 CSF1 CSF3 CTSB CYP21A2 CYP26A1 CYP26C1 CYP2R1 DAB2 DACH1 DCSTAMP DCUN1D3 DDIT4 DENND4A DGKH DHRS3 DIMT1 DLGAP4 DMAC2L DNAH6 DNAI7 DRAM1 DRAXIN DUSP22 DUSP5 E2F3 ECI2 EDN3 EGR2 ELMOD2 ELOVL4 EML4 EN2 EPHB6 ERAP1 ERCC6 ERO1A ESR2 FABP5 FABP6 FADS3 FAM89A FBXO42 FGF18 FGF22 FHL2 FLOT1 FMO5 FNDC3B FNIP2 FOSL2 FOXO3B FRK FRMD4A FSTL3 FUBP1 FZD1 GADD45A GADD45B GALNT10 GARNL3 GAS2L1 GDF1 GEMIN5 GFRA2 GGN GJD4 GLT8D1 GLUL GP6 GPAT2 GPCPD1 GPRC5A GSC GSDMC HAPLN3 HAS3 HHIP HRH1 HTRA4 ICAM4 ICAM5 IER3 IER5L IFITM1 IFITM3 IFNAR2 IFT70A IL13RA1 IL18BP IL20RA IL32 IL4R IL6 IRF2BPL ITGA10 JKAMP JUNB KBTBD6 KBTBD7 KCNK1 KCTD11 KDSR KHDRBS1 KLF10 KRT72 KRT73 KRT75 LBH LEFTY1 LGALS12 LGALS3 LIF LIPG LMCD1 LMNB1 MAFK MAN2A2 MAOA MAP3K14 MAP4K4 MCHR1 MCMBP METRNL MEX3A MGA MIPOL1 MLF1 MLKL MLYCD MMP19 MMP9 MPPE1 MSL1 MSX1 MTCL1 MTHFD1L MTMR4 MVP MYC NANP NCOA7 NFE2L2 NOD1 NOM1 NPTX2 NR1I3 NUDCD1 NUP153 OSM OSMR OTUD4 P2RY6 PANX1 PATL1 PCLO PDP2 PF4V1 PGM2L1 PGS1 PHF11 PHLDA1 PIM1 PKLR PKP4 PLD5 PLEKHA4 PLSCR1 PNRC1 PPP1R18 PPP4R4 PRDM1 PRMT2IP PROK1 PRRC2C PTDSS1 PTGES PTGIR PTMA PTP4A3 PTTG1IP PXDC1 RALGDS RARRES1 RBM45 RBM4B RBM7 RBMXL2 RCAN1 RCL1 RDH10 RGS16 RGS17 RGS9BP RNF122 RUBCNL SCPEP1 SELE SEMA3D SEMA4B SEMA7A SERPINA10 SERPINB3 SERPINB4 SESN1 SGF29 SGK3 SH2D1B SH3GL3 SIRPA SLC19A3 SLC25A45 SLC2A3 SLC37A3 SLC38A9 SLC43A3 SLC51A SLC6A7 SMARCD2 SMARCD3 SMCO2 SNCAIP SOCS3 SOX4 SPG21 SPP1 SPRED3 SUPT16H SUSD6 SYT1 TAF4B TANC1 TBCCD1 TCP11X2 TEAD2 TGM2 THBS1 TLCD2 TM4SF19 TMCC3 TNFAIP2 TNFAIP6 TNFRSF10A TNFRSF10D TRAP1 TREM1 TRIM4 TRIM47 TRIP10 UAP1L1 UBXN1 UGCG USP40 VAMP2 VASN YY2 ZFHX3 ZFP36 ZIK1 ZNF112 ZNF16 ZNF253 ZNF343 ZNF385C ZNF530 ZNF606 ZNF607 ZNF69 ZNF726 ZXDA

Column: CAS-116-3066-s010.xlsx-Prostate_up-Prostate_M_412
Genes (18): BPIFB1 CFTR CP IGFL1 IL11 LTF MMP1 MMP10 MMP7 MYB NKX6-2 PIGR PROM1 PYDC1 RNF186 SLC34A2 SLC38A3 SLC5A5

Column: CAS-116-3066-s010.xlsx-Prostate_up-Prostate_M_429
Genes (115): ACKR1 ADA ADM5 APLNR APOL1 ARHGAP17 ARHGAP29 ATP10A BAALC BCL6B BEST1 BIRC7 BLID BMP2 CALB2 CCDC122 CCL13 CCRL2 CD55 CD93 CLDN5 CLEC10A CLIC2 CMA1 COXFA4L2 CSF2RB CTSG CYP19A1 DEPP1 DLC1 DLL4 DOC2B DYNLT5 ECSCR EHD4 EMP1 ENG EPB41L3 FAM110D FAM167B FCER1A FCGR2B FCGR2C FLT1 GALNT18 GJA4 GJA5 GLDN GPR142 GPR4 GRB10 HDC HTR7 IL15 IL15RA IL3RA KCNG2 KIF19 LGI2 LRRC32 LZTS1 MACO1 MAS1L MCTP1 MFAP3 MMRN1 MX2 MYL12BP2 NFATC1 NOS3 NPY4R2 NQO2 PATZ1 PCDH12 PCDH17 PIK3R3 PLEKHG1 PROCR PROS1 PROX1 PRR5L PTPRE RAPGEF5 RB1 RBP5 RCVRN RELL1 S1PR1 SCARF1 SDCBP SEMA6B SERPINB9 SH2B2 SH2B3 SH3BP5 SLC10A6 SLC15A3 SLCO4A1 SNRK SPATA24 SPNS2 SPRY1 STC1 STX11 TACR1 TCF15 TCF19 THBD TLL1 TNFRSF1B TNFSF9 UPP1 VCAM1 VEGFC ZNF385D

Column: CAS-116-3066-s010.xlsx-Prostate_up-Prostate_M_430
Genes (151): ADCY2 ADCYAP1 ADGRG3 ADORA1 AFAP1 AGPAT5 ALKBH6 ANKK1 ANXA5 APOLD1 AREG ARMC7 AVEN BRD7 C1orf198 C2orf68 CA4 CALU CBL CCDC138 CCIN CCR7 CDADC1 CDNF CFAP57 CHEK2 COL12A1 COL4A1 COQ6 CTSL CTTNBP2NL DACT1 DENND5A DIPK1C F2RL3 FCSK FGF2 FMNL2 FN1 FTL GEM GLS GNG12 GRB2 GSTA4 HDDC3 HEATR5A HS2ST1 HSD3B7 IFITM2 IGFBP4 IL33 IL33R IL6ST ITPRIP JRK KCNK15 KIRREL1 KYAT1 LILRA5 LIN7B LOXL2 LPXN LXN MAMLD1 MAP3K8 MAPKAP1 MCL1 MED7 MGST2 MINAR1 MOCOS MSN MYH9 NFKBIL1 NIN NUMB NUP210L NVL OGFOD2 PALM2AKAP2 PAPPA PGM1 PICALM PIDD1 PLEKHA8 PLOD2 PLXNA4 POLL PON3 PRXL2C RAB30 RAB3IL1 RASA3 RASSF8 RFESD RNASE10 RNF169 RPP25L S1PR3 SAMD4A SAMSN1 SAXO2 SERPINC1 SERPINE1 SERPINE2 SERPINH1 SESN3 SH3RF3 SLC9A3 SLC9B2 SMC1B SMUG1 SMYD4 SNRNP35 SPART SPSB1 SRGN ST3GAL5 STC2 STK3 STKLD1 STOM SUOX SWSAP1 TACO1 TAS1R1 TATDN3 TEX22 TGFBI THBS2 TKTL1 TM4SF4 TOR1A TWIST1 TXN2 WWC2 YWHAH ZC3HC1 ZNF18 ZNF285 ZNF30 ZNF320 ZNF385C ZNF443 ZNF527 ZNF561 ZNF571 ZNF726 ZNF76 ZNF823

Column: CAS-116-3066-s010.xlsx-Prostate_up-Prostate_M_44
Genes (390): ABHD14A-ACY1 ACOT1 ADAM32 ADARB1 ADGRA3 ADH5 AEBP2 AGAP1 AGPAT4 AIFM2 AKT3 ALDH1A2 ALPP AMER2 AMOTL2 ANKRD29 ANKS1B AOC3 APCDD1L ARB2A ARHGAP5 ARSB ATAD1 ATIC ATL3 ATP6V0A4 ATP6V0D2 ATP6V1B1 ATP6V1C2 ATP6V1G3 AXIN2 B3GALT1 BARD1 BCHE BMPR1A BOC BSND C3orf70 C8orf34 C8orf82 C8orf88 CACNA1A CALD1 CALM1 CALM2 CATSPER4 CCDC158 CCDC50 CCDC97 CCN1 CCN2 CCNG1 CD1B CD83 CDC42EP3 CDHR3 CDHR4 CDK17 CDKN2A CDS2 CFAP54 CHMP3 CHPF CLBA1 CLIC4 COG8 COL4A3 COL4A4 CPNE8 CPXM2 CREB3L2 CROCC2 CWC27 CXXC5 CXorf58 CYP3A7 CYTH1 DACT3 DARS1 DCHS2 DCLK1 DEK DIPK1A DMD DSTN DTX1 DUSP28 DYM DYNC1LI2 EBF2 ECRG4 EFR3A ELL3 EMSY ENOX1 EPCIP EPM2A EVI5 EVX2 EYA1 EYA4 FABP3 FAM180B FAM219B FBXO30 FERMT2 FGD6 FGFBP3 FGFR2 FHL1 FILIP1 FILIP1L FKBP14 FMO3 FOXD2 FOXD4L6 FOXI1 FOXP2 FST FUOM GAL3ST3 GASK1A GATA4 GDPD5 GID4 GID8 GNAQ GOLGA8B GPR26 GPRC6A GREB1L GREM1 GRIN2D GRIP1 GTF2A1L GUCY1B1 GYG1 HCFC2 HECTD1 HECTD2 HEPACAM2 HERC3 HEYL HIBADH HIPK3 HMX2 HOXB2 HOXD10 HOXD11 HOXD12 HOXD13 HOXD9 HPSE2 HS6ST1 HSFY1 HSFY2 HSPA4L HSPB7 IFT54 IL1RAPL1 ING2 INPP5A INSRR IRX1 ISL2 ITGAV ITGB1 JAM3 KCNA5 KCND3 KCNG4 KCTD9 KLF7 KLHL42 KLHL5 KMT5A LAMA4 LATS1 LATS2 LBR LEAP2 LMO4 LRCH1 LRCH2 LRCH3 LRP12 LRPPRC LRRC14 LRRC24 LRRC58 LY6K MAB21L1 MACROD2 MAN1A2 MAP1B MAP4K5 MAPK13 MAPK14 MARK1 MCF2L MED9 METTL8 MFN2 MIER1 MMP24 MRAS MSRB3 MTO1 MXD1 MXRA7 MYADM MYH10 NACC2 NADK2 NANOS1 NBAS NBEA NBN NCKAP1 NECAB1 NEDD4 NHLRC1 NHSL2 NIBAN1 NKD1 NPNT NRXN3 OBP2B OGFRL1 OPA1 OSTM1 OXCT1 PAK3 PALLD PARD3B PCDH19 PCDH7 PCDHGA3 PCDHGA6 PCDHGA7 PCGF5 PDE3A PDE5A PEA15 PIK3C2A PIP5K1B PLCB4 PLCL1 PLEKHA3 PLN PNMA1 POLA1 PON2 POPDC1 POSTN PPP1CB PPP1CC PPP1R12A PPP1R1B PPP1R3B PPP2R2B PPP3R1 PRDM10 PRKN PRR4 PRR5 PRRG1 PTPN5 PTPRU PWP1 QKI RAB31 RAB3GAP1 RAB5B RAB9B RABGAP1 RAD1 RAP1A RBPJ RECQL4 REEP1 REEP3 RERG RERGL RGS2 RHOBTB1 RO60 ROCK1 ROCK2 RPA3 RSPO2 RSPO3 RSRC1 RSU1 RTN3 RYR3 SBF2 SBNO1 SCN3A SCRN1 SCUBE3 SEC23A SEC24B SGIP1 SH3BGRL SIAH2 SLC25A23 SLC2A4 SLC35E4 SLC36A4 SLC38A1 SLC4A9 SLC6A15 SLC7A9 SLITRK3 SLMAP SMAD1 SMIM17 SMURF2 SNAPC5 SNED1 SNTB1 SNX24 SNX27 SNX9 SORBS1 SORBS2 SPDYE12 SPOP SPSB2 STON1-GTF2A1L STPG4 STRN3 STX8 SUCLG2 SULF2 SUSD5 SYNJ1 SYNPO2 TAB2 TAF3 TANGO6 TBCEL TCEAL8 TEAD1 TENM3 TM4SF20 TMEM175 TMEM213 TMEM266 TMEM74 TMEM74B TNPO1 TOR2A TRMT11 TSKU TSLIG3A TTC33 TXNRD1 UBXN2B ULK2 ULK4 UPF2 USP44 VPS29 WAC WBP4 WFDC13 WLS WNT9B WWTR1 XRCC3 YPEL5 ZCRB1 ZFP92 ZNF223 ZNF254 ZNF385A ZNF396 ZNF407 ZNF420 ZNF43 ZNF625 ZNF701 ZNF711 ZNF727 ZNF804B ZNF81 ZNF85 ZNRF3

Column: CAS-116-3066-s010.xlsx-Prostate_up-Prostate_M_443
Genes (22): ABCB7 ANKRD28 BRWD1 CREBBP CREBRF EP300 EPG5 FOXO4 HBP1 HSF2 JMY KDM3A KLHL24 LSM6 MAP3K3 MLX PDPK1 RORA SLC25A26 ZBTB44 ZNF160 ZNF292

Column: CAS-116-3066-s010.xlsx-Prostate_up-Prostate_M_456
Genes (25): ABRAXAS2 ADNP BTBD7 C5orf24 CCDC126 CIB2 E2F5 FRYL GXYLT1 ING3 MEX3C PHF6 PPM1D RTL3 SIKE1 SLC6A20 SMARCAD1 SMIM13 SNX16 SUGT1 TGDS TOR1AIP2 TRPM7 ZCCHC10 ZFY

Column: CAS-116-3066-s010.xlsx-Prostate_up-Prostate_M_46
Genes (13): BAX BBC3 EDA2R EXOC4 LYRM4 NINJ1 PLA2G4C PTCHD4 STMN4 TNFRSF10C TYRP1 WWOX ZMAT3

Column: CAS-116-3066-s010.xlsx-Prostate_up-Prostate_M_461
Genes (42): ACSS3 ADAM22 ADGRF3 ADGRL2 ADRB3 ANO3 ATG16L1 ATG9B BMP4 CACHD1 CDO1 CNTN4 COLGALT2 CTTNBP2 EPHA3 EPHB1 ESM1 F2R FRZB GLI2 KCNMB2 KITLG KY MCC MKNK2 MRO NPC2 NRCAM PCDH18 QPCT RASGRF2 SETBP1 SGCD STXBP4 SYNE1 TCF21 TMEM63B TRO TSPAN15 TUFT1 TWIST2 VSTM4

Column: CAS-116-3066-s010.xlsx-Prostate_up-Prostate_M_462
Genes (18): CDKN2B CNOT6L CYLD GNA13 HECA IFIT5 JAK1 JAK2 MOB1A NAPB NCOA3 OPTN PRKD3 RECQL SEPTIN12 STK4 TDRD7 YPEL2

Column: CAS-116-3066-s010.xlsx-Prostate_up-Prostate_M_474
Genes (163): ADAM32 AEBP2 AGPAT4 AIFM2 AKT3 ALDH1A2 AMER2 AMOTL2 AOC3 ARHGAP5 ARSB ATAD1 ATL3 B3GALT1 BMPR1A BOC C3orf70 C8orf88 CALD1 CATSPER4 CCN1 CCN2 CD83 CDHR3 CDHR4 CDKN2A CLIC4 COG8 COL4A3 COL4A4 CPXM2 CWC27 CXXC5 DACT3 DARS1 DCHS2 DIPK1A DMD DUSP28 ECRG4 EFR3A ELL3 EVI5 EYA4 FABP3 FERMT2 FGD6 FHL1 FILIP1L FKBP14 FOXD4L6 FST GASK1A GDPD5 GID8 GOLGA8B GPR26 GREB1L GUCY1B1 HECTD1 HEYL HOXB2 HSFY1 HSFY2 HSPB7 IFT54 ISL2 ITGB1 JAM3 KCND3 KCNG4 KLF7 KLHL5 LAMA4 LATS1 LATS2 LEAP2 LMO4 LRCH1 LRCH3 LRPPRC LRRC58 LY6K MAN1A2 MAP1B MAP4K5 MAPK14 MED9 MIER1 MRAS MSRB3 MXD1 MXRA7 MYADM MYH10 NACC2 NBN NCKAP1 NECAB1 NHSL2 NKD1 OBP2B OPA1 OSTM1 PAK3 PCGF5 PDE3A PEA15 PLCB4 PLEKHA3 PLN POLA1 PON2 POPDC1 PPP1R1B PPP3R1 PRR4 PWP1 RAB31 RAB3GAP1 RAD1 REEP3 RGS2 RO60 ROCK1 ROCK2 RSPO3 RSU1 RYR3 SCUBE3 SEC23A SEC24B SGIP1 SIAH2 SLC2A4 SLC35E4 SMURF2 SNTB1 SNX24 SORBS1 SPSB2 SULF2 SYNJ1 TENM3 TMEM175 TNPO1 TOR2A TSKU TSLIG3A TTC33 TXNRD1 ULK4 WWTR1 YPEL5 ZFP92 ZNF223 ZNF254 ZNF396 ZNF43 ZNF625 ZNF701 ZNF81 ZNF85

Column: CAS-116-3066-s010.xlsx-Prostate_up-Prostate_M_478
Genes (29): C8orf82 CDK17 CLBA1 CPNE8 DYNC1LI2 FAM219B GATA4 HIPK3 ITGAV LRP12 LRRC14 LRRC24 MARK1 NEDD4 NHLRC1 PIK3C2A PRRG1 QKI RECQL4 RTN3 SLC36A4 SMAD1 SNX9 SPDYE12 STRN3 TAF3 TMEM266 TRMT11 XRCC3

Column: CAS-116-3066-s010.xlsx-Prostate_up-Prostate_M_535
Genes (76): ANLN ARHGAP11A ARHGAP11B ASPM AURKA BLM BRCA1 BRIP1 BUB1 BUB1B CCDC150 CCNB1 CDC20 CDCA2 CDCA8 CDK1 CENPE CENPF CENPH CENPL CENPU CEP152 CEP55 CGRRF1 CIP2A CKAP2 CKAP2L DIAPH3 DLGAP5 FANCD2 FANCI FIRRM GGH HMMR HROB INCENP KIF11 KIF14 KIF15 KIF18A KIF20A KIF23 KIF2C KIF4A KNL1 MAD2L1 MISO1 MTFR2 NCAPG2 NCAPH NEIL3 NEK2 NUDT1 NUF2 NUSAP1 OXNAD1 PBK PIMREG PLK4 PRC1 PRR11 PTTG1 RACGAP1 RAD51 RAD51AP1 RDM1 RFC4 RUMY4 SGO1 SGO2 SKA1 SMC4 TOP2A TPX2 UBE2T WDR76

Column: CAS-116-3066-s010.xlsx-Prostate_up-Prostate_M_57
Genes (253): ABL1 ACO1 ACOT7 ACOT9 ACTB ACTN1 ACTN4 ACTR1A ADAM19 AGO2 AHCYL1 ALDH1B1 ALPK3 ANKRD13A ANKRD42 AP2M1 ARFIP1 ARHGEF10L ARL8A ARMC9 ARMCX6 ARPIN ARSJ ATF7 B4GALNT1 BACH2 BAG2 BAZ2A BDNF BHMT BLTP2 C12orf60 C1orf167 C1orf216 CABLES2 CAMTA1 CAP1 CARM1 CASC3 CBFA2T3 CCN5 CDR2 CENPW CEP104 CFLAR CHRDL2 CNBD2 CNN2 COG1 COL4A2 COMMD3 CORO1C CST5 CTNNB1 CTPS1 CUL1 DCAF8 DCTN1 DCTN2 DENND2B DEXI DGKK DIRAS1 DLEC1 DLST DNAH10 DNTTIP1 DVL3 DYNC1H1 DYSF EFCC1 EFHB EHBP1L1 EHD1 ENAH EOGT EPPIN EPPK1 ERC1 ESYT1 ETFDH FAM47E-STBD1 FLG FLII FNDC9 FNTB FOXK1 GDF5 GDI1 GLB1L GLIS3 GNA11 GPR135 HHAT HMCN2 HMGCL HNRNPLL HOPX HS1BP3 HSF2BP HSPB3 IFFO2 IGFBPL1 IKZF4 ILRUN IQCJ-SCHIP1 IQCK ITGA7 ITGB1BP2 ITGB3 ITPK1 KCNE4 KCNK5 KCTD10 KIF1C KIFC3 KLF17 KLHL23 LHFPL1 LILRA4 LONRF3 LPP LRP10 LRRC18 MAFG MAP7D1 MARCHF2 MCAM MED22 MEIG1 MICAL2 MICAL3 MID1 MIDEAS MINDY4 MLXIP MORF4L2 MTCL3 MYO1C NDUFAF5 NFS1 NIPAL2 NIPSNAP1 NKAPL NMRK1 NOTCH2 NPAS4 NPC1 NR1H3 NRP2 NSD2 NTRK3 OMA1 OSBPL10 P2RY1 P4HA3 PARVA PCDHGC4 PCSK7 PDE4D PDLIM4 PFKP PGAP1 PGAP2 PHKG1 PHLDB2 PHLPP2 PIGG PITPNM2 PITX2 PKIG PLEC PRND PSEN2 PTCH1 PXDN PYY RAB11FIP1 RAB23 RAB3A RAB41 RAI14 RAMP1 RASGEF1B RASSF3 REP15 RGP1 RHNO1 RNF157 RNF216 RNF32 RPA2 SACK1D SACS SAE1 SCHIP1 SCMH1 SETD1B SETD5 SH2D5 SHLD1 SIPA1L1 SLC4A7 SLC7A6 SLC9A9 SLCO1B3 SOX8 SPATS2L SPRYD3 SRF STARD13 STK38L SUMF1 SVOPL SYN3 SYNC SYNPO SYT2 TBC1D1 TEAD3 TEP1 TFAP2E TFE3 THAP9 TLN1 TRIO TRMT2B TSPAN5 TSPAN6 TSPAN9 TTC32 TUBA1A TUBA1B TUBB TUBB6 TYW1B UBE2I UBR4 VASP VWA1 WDR1 WDR91 WFDC1 WFDC6 WNT6 YEATS2 ZBTB38 ZFAT ZNF143 ZNF676 ZNF681 ZNF91 ZYX

Column: CAS-116-3066-s010.xlsx-Prostate_up-Prostate_M_581
Genes (30): ACCS ARPP19 ATG3 BRMS1L CAPN9 CAPS CDV3 CNOT8 CYP27C1 CYRIB DDX3X DYNLT3 FTH1 GABRR2 HAUS2 KCTD20 MSANTD3 MTHFD2 MYT1 OR2B8 POGK RHOQ SLC25A32 TIPARP TYSND1 UBA2 UBE2D1 VILL YBX1 ZFP91

Column: CAS-116-3066-s010.xlsx-Prostate_up-Prostate_M_599
Genes (71): ABCB5 ABCD4 AEBP1 ARHGAP21 ARMH4 CNOT11 COG2 CPED1 CPQ CPVL DKK3 DNM3 DPT DZIP1 FBLN5 FBXL7 FKBP9 FLCN GAB2 GINM1 GNAI2 GPM6B GPNMB GSN GXYLT2 HTRA1 IGFBP7 IQSEC3 JAKMIP2 JAM2 JCAD LHFPL6 LRP6 LRRK2 LRRN4CL MAN1C1 MAP1LC3C MFGE8 NAGA NEURL2 NIPSNAP3B OGN OMD PCDH9 PCOLCE2 PLSCR4 PRSS23 PRTFDC1 PXK RBMS3 RECK RGL1 RIIAD1 RNF130 ROR1 SEPTIN11 SLC22A1 SPARC SPARCL1 SPRYD4 SSPN ST7 SVEP1 TBX3 TCEAL7 TIMP2 TPRKB TTC28 TULP3 TUT4 ZNF544

Column: CAS-116-3066-s010.xlsx-Prostate_up-Prostate_M_6
Genes (221): ABCD3 ACAP2 AKAP11 AKTIP ALKBH8 AMFR ANAPC10 ANKRD40 AP4S1 AP5M1 ARLN ARMC1 ARMC10 ART5 ASH1L ATXN1L B9D1 BBX BCS1L BLZF1 BNIP3L BUB3 BUD13 CABIN1 CAND1 CAP2 CAPN7 CAPZA2 CATSPERH CCDC144A CCDC40 CCDC59 CCDC6 CCDC91 CCNI CCNY CCSER2 CDC50A CDKAL1 CEP350 CFAP97 CFL2 CHCHD3 CHD3 CHMP1A CKAP5 CNKSR3 COP1 CRBN CSAG1 CSDE1 DCBLD2 DCDC2B DCK DCPH1 DCUN1D1 DIPK2A DNAJB14 DNAJC13 DNAJC8 DOCK7 DPP8 DYNC1I2 EEA1 EIF4A2 ERCC6L2 EXOC5 EXOC6B FAM13B FAM204A FAR1 FBXL3 FBXO3 FBXW11 FERRY3 FHIP2A FIG4 GCM1 GLP1R GPLD1 GTF2A1 GTF3C3 H2AZ2 HMGN4 HSD3B1 HYCC2 IARS2 ITPRID2 KANSL1 KAT7 KIAA1191 KIFBP KLF14 KLHL13 KLHL28 KLHL7 LGR5 LOC107984876 LRRN1 MANSC1 MAP3K20 MAPK1 MARCHF7 MATR3 MBNL2 MEGF9 MICU1 MINDY2 MITF MOSPD2 MRPL35 MRPS27 MRS2 MTDH MTM1 MTMR6 MYNN N4BP2L2 NAA30 NCOA1 NEDD1 NEK7 NFAT5 NFATC3 NKIRAS1 NOL12 NOXO1 NPW OSBPL11 OTOA PAIP1 PBRM1 PCMT1 PCMTD1 PCNP PDK3 PGRMC2 PHC3 PIGK PILRA PILRB PJA2 POC1B-GALNT4 PPP2CB PPP2R5C PPP3CB PTPN11 PTPN21 RAB6A RAD21 RAP1GDS1 RASA1 RBM24 RC3H2 RCN2 RDX RHOA RHOT1 RICTOR RNF168 RNGTT RPE RRM1 RTN4RL2 SCAPER SH3BGR SIRT1 SKAP2 SLC25A46 SLC5A11 SLC71A1 SNX6 SOS1 SPOPL SPRYD7 TAOK1 TARBP2 TATDN1 TENT4B TERF1 TIAM2 TIPRL TJP1 TLCD4 TLE6 TMED8 TMEM106B TMEM170B TMEM234 TMEM50A TMX4 TNPO3 TRAPPC6B TRIM23 TWSG1 TYW3 UBA3 UBP1 USP25 VAMP3 VEZT VPS35 WDR11 WDR48 WDR70 WIPF3 WNK1 XPO7 YIPF2 YY1 ZCCHC4 ZDHHC21 ZMYND11 ZNF148 ZNF212 ZNF41 ZNF644 ZNF654 ZSCAN2 ZYG11B ZZZ3

Column: CAS-116-3066-s010.xlsx-Prostate_up-Prostate_M_603
Genes (43): ANGPTL2 ANKRD34C C16orf89 CCDC73 CTSK CTSO CXCL12 CYBRD1 DCN DDX60L ECM1 ENTPD3 FAM171B FAM180A FBLN2 FKBP7 FKBPL LAMA2 LRRTM2 LUM MATN2 MFAP2 MMP2 NEURL1B NLGN3 OAF OLFML3 PALM PLTP POGLUT2 PRTG RUNDC1 SEMA5A SFRP2 SGCZ SLIT2 SRPX SSC5D TCEAL5 TMEM200A TMEM45A TPK1 ZFTA

Column: CAS-116-3066-s010.xlsx-Prostate_up-Prostate_M_63
Genes (503): ABCA10 ABCA6 ABCA8 ABCA9 ABCB4 ABCB5 ABCD4 ABI3BP ABLIM3 ACAA2 ACKR3 ACKR4 ACOT6 ACTR6 ADAMTS12 ADCYAP1R1 ADGRB3 ADGRG4 ADGRL3 ADH1C AEBP1 AKAP12 ALKAL2 ANGPTL2 ANK2 ANKRD34C ARHGAP15 ARHGAP21 ARHGDIG ARMC2 ARMH4 ASAH2 ATP8B2 ATP8B3 AZIN2 BACE1 BEND6 BGN BHLHE22 BICC1 BMPER BNC2 BPI BST1 BTBD19 BTBD6 C16orf89 C3orf80 C5orf46 C6orf141 CA11 CALCOCO2 CAMK2A CAMSAP1 CAST CBLN1 CBLN3 CBX5 CCDC73 CCDC80 CD248 CD302 CD99L2 CDH11 CDH2 CDKL1 CEP19 CEP68 CERCAM CFAP20DC CFD CHIC1 CHPT1 CHST3 CLDN23 CLEC11A CMKLR1 CNOT11 CNPY4 CNTFR COCH COG2 COIL COL10A1 COL14A1 COL1A1 COL1A2 COL3A1 COL8A1 COMP CORIN CPEB1 CPED1 CPQ CPVL CPZ CRB1 CRIP1 CRMP1 CRYGN CSMD3 CST3 CST6 CTNNA3 CTSK CTSO CTSZ CXCL12 CXCL14 CYBRD1 CYP2A7 CYTL1 DCN DCT DDR2 DDX60 DDX60L DEFB134 DENND2A DENND3 DIO2 DIP2B DISC1 DKK2 DKK3 DMRTA1 DND1 DNM3 DOLPP1 DPF3 DPT DPY19L1 DRP2 DTWD1 DYNC1I1 DZIP1 ECM1 ECM2 EID1 ENPEP ENTPD3 EPB41L2 EPS15 EPYC ESR1 F10 FAIM2 FAM133A FAM171B FAM180A FAM20A FAM216A FAM9C FAP FBLN1 FBLN2 FBLN5 FBLN7 FBN1 FBXL7 FBXO7 FCGRT FGFBP2 FGL2 FIBIN FKBP7 FKBP9 FKBPL FLCN FOXC2 FOXJ2 FOXO1 FPGT-TNNI3K GAB2 GALC GALNT13 GALNT15 GAN GASK1B GDF10 GFRA1 GINM1 GLB1 GLI1 GLT8D2 GNAI2 GNG2 GP1BA GPBAR1 GPM6B GPNMB GPR78 GPX8 GRID1 GRIN2A GRIP2 GRM1 GSN GXYLT2 GYPC H4C12 HABP4 HACE1 HEY2 HFM1 HINFP HMGB2 HTRA1 HYAL3 IAH1 IFI6 IFT88 IGFBP5 IGFBP7 IGSF8 IL16 IL17RD IL34 INHBA INTS14 IQGAP1 IQSEC3 ISL1 ISLR JAKMIP2 JAM2 JCAD KALRN KCNN3 KCNT1 KHDRBS2 KIF17 KLF3 KLF9 KLHDC8A KLHL11 KLK5 KLK7 KLK8 KNDC1 KRT81 LAMA2 LEPR LGALS3BP LHFPL6 LIPC LMTK2 LNX2 LONRF1 LOXL3 LPAR4 LRFN5 LRMDA LRP6 LRRC2 LRRK2 LRRN3 LRRN4CL LRRTM2 LTBP3 LTBP4 LUM LY6G5C MAG MAGEC3 MALRD1 MAMSTR MAN1C1 MAP1LC3C MAP4 MAPKAPK5 MARCKS MAT1A MAT2B MATN2 MDFI MED28 MFAP2 MFAP4 MFGE8 MMP2 MN1 MOSPD1 MRC2 MTR MUSTN1 MXRA8 MYBL1 MYBPHL MYO1D MYO6 MYOF NAGA NBL1 NCAM1 NCKIPSD NEURL1B NEURL2 NFE2L1 NGF NID2 NIPSNAP3B NLGN3 NME6 NMNAT2 NOVA1 NPIPB11 NPR2 NT5E NUCKS1 OAF OAZ2 OGN OLFML1 OLFML2B OLFML3 OMD OSBPL9 OTOF P2RX2 P2RX3 P2RX6 PALM PAM PAMR1 PCDH20 PCDH9 PCDHGC3 PCOLCE PCOLCE2 PDGFRA PDIA2 PDZRN4 PEX19 PGBD3 PHF24 PIEZO2 PIP4P2 PIWIL4 PLA2R1 PLBD2 PLD3 PLSCR4 PLTP PLXDC1 PLXDC2 PMP22 PODN PODNL1 POGLUT2 PPFIA2 PPIE PPIP5K1 PRRX1 PRSS23 PRTFDC1 PRTG PSAP PSMD5 PTCHD3 PTGER3 PTGES3L-AARSD1 PTGIS PTHLH PTPN20 PTPRM PXK RAB36 RADIL RASL10B RBMS3 RBSN RECK RER1 RFXAP RGL1 RGR RGS11 RGS7 RGS7BP RHBDD3 RHBG RHEBL1 RHOBTB2 RHOJ RIIAD1 RIMS4 RNF130 ROR1 RPGR RSPO1 RTL6 RUNDC1 SAXO4 SCARA5 SCG5 SDC2 SDSL SEMA5A SEPTIN10 SEPTIN11 SERPINA5 SFRP2 SFXN4 SGCE SGCZ SHANK1 SIAH3 SIGMAR1 SIX2 SLC16A2 SLC1A2 SLC1A7 SLC22A1 SLC38A2 SLC67A2 SLIT2 SLIT3 SLITRK5 SMG6 SMPDL3A SNX25 SORCS2 SPACA5 SPARC SPARCL1 SPRYD4 SPTBN1 SRD5A2 SREBF1 SRPX SSC5D SSPN ST7 STAB2 STAT5B STIM1 STK32B STPG2 STUM SULF1 SUN1 SUPT20HL1 SUSD2 SVEP1 SYNE3 SYPL1 TACC1 TBX3 TCEAL5 TCEAL7 TCN2 TGOLN2 THPO THY1 TIMP2 TJAP1 TMEM100 TMEM109 TMEM119 TMEM130 TMEM200A TMEM216 TMEM35B TMEM45A TMEM64 TPK1 TPPP3 TPRKB TRIM62 TRIM9 TRPC1 TRPV5 TSPAN11 TST TTC1 TTC28 TULP1 TULP3 TUT4 TXNDC15 UCHL1 USP53 VEPH1 VIM VIP VIT WDR86 WNT16 XKR7 YPEL4 ZBTB47 ZBTB9 ZCCHC24 ZFAND5 ZFHX4 ZFTA ZNF229 ZNF25 ZNF333 ZNF423 ZNF544 ZNG1F

Column: CAS-116-3066-s010.xlsx-Prostate_up-Prostate_M_783
Genes (16): AKAP10 ATRX HELZ KBTBD4 MED13L MIB1 NCOA6 NIPBL PARN RPA1 RSF1 SETD2 TOPORS TPR UBXN7 VIRMA

Column: CAS-116-3066-s010.xlsx-Prostate_up-Prostate_M_790
Genes (103): A4GALT ABCA1 ABCB6 ADAMTS14 ALPK1 ARID5A ATP11A BATF3 BBOX1 BCL6 C1RL CCDC71L CCL19 CCN4 CCP110 CD59 CDC7 CDKN3 CEBPB CEBPD CHI3L1 CHIT1 CHST11 CHST12 CISH CMTM7 CTSB CYP21A2 DCSTAMP DNAH6 DRAM1 DRAXIN DUSP22 E2F3 FAM89A FHL2 FLOT1 FNDC3B FNIP2 FRK FRMD4A FZD1 GGN HAPLN3 HRH1 HTRA4 IFITM1 IFITM3 IFNAR2 IL13RA1 IL18BP IRF2BPL KCTD11 KRT75 LGALS12 LMNB1 MAOA MCHR1 MIPOL1 MMP9 MPPE1 MTHFD1L NCOA7 NOD1 NPTX2 OSMR P2RY6 PGM2L1 PIM1 PKP4 PLD5 PLEKHA4 PLSCR1 PNRC1 PPP1R18 PPP4R4 PTGIR PTP4A3 RARRES1 RBM7 RDH10 RUBCNL SEMA7A SLC19A3 SLC37A3 SLC43A3 SMARCD3 SNCAIP SPP1 SPRED3 SUSD6 TAF4B TANC1 TEAD2 TGM2 THBS1 TM4SF19 TNFRSF10D TREM1 USP40 ZFHX3 ZNF385C ZNF726

Column: CAS-116-3066-s010.xlsx-Prostate_up-Prostate_M_801
Genes (18): ADAMTS15 ADAMTS4 BDKRB2 C11orf96 ERCC6 FOSL2 GADD45B KLF10 MYC OSM RBM45 RBM4B RGS17 RNF122 SOCS3 SPG21 ZFP36 ZNF253

Column: CAS-116-3066-s010.xlsx-Prostate_up-Prostate_M_816
Genes (24): CAPN7 CCDC6 DNAJC13 DPP8 ERCC6L2 EXOC6B FBXL3 FIG4 GTF2A1 KLHL7 MEGF9 PCNP PPP2R5C RAD21 RHOT1 SCAPER SIRT1 SLC25A46 TMED8 ZMYND11 ZNF148 ZNF644 ZYG11B ZZZ3

Column: CAS-116-3066-s010.xlsx-Prostate_up-Prostate_M_935
Genes (52): ABI3 AOAH APBB1IP APOBR ARHGAP9 ARL11 ARRB2 C5AR1 CATSPER1 CCR2 CD200R1 CD300A CD86 CDX1 CEACAM21 CLEC12A CLEC12B CLEC4A CLEC4D CSF2RA CSF3R DOK2 ERP27 FCAR FGD2 FGR FMNL1 HCLS1 HCST IGF1R IL10 IL10RA KCNAB2 LINGO3 MYO1F NCF4 NFAM1 NLRP3 NT5DC4 PARVG PIK3R5 PMCH PSTPIP1 RGS19 SASH3 SELPLG SLC7A7 SNX20 SUSD3 TLR2 TRABD2A TRPM2

Column: CAS-116-3066-s010.xlsx-Prostate_up-Prostate_M_945
Genes (80): ADAP2 AIF1 AQP9 ASGR2 C3AR1 C4BPA C4BPB CCDC200 CCL18 CCL24 CCR1 CD14 CD163L1 CD300C CFP CHST13 CLDN10 CR1 CRYBB1 CXCR1 CYBB FCAR FCER1G FCGR1A FCGR2A FCGR3B FCN1 FERMT3 FFAR3 FPR1 FPR2 FPR3 HCK HK3 HMOX1 HSPA6 IL2RA ITGB2 KLKB1 LILRA1 LILRA2 LILRA6 LILRB2 LILRB3 LRRC25 LYPD6 MARCO MCEMP1 MGAM MNDA MS4A7 MSR1 NCF2 NLRP12 OLIG1 OSCAR PADI2 PADI4 PIK3AP1 PLEK RAB39A RENBP SERPINA1 SIGLEC12 SIGLEC14 SIGLEC7 SIGLEC9 SIRPB1 SLC11A1 SLC16A6 SLCO2B1 SPI1 SSBP3 TFEC TIPE2 TLR8 TMEM106A TMEM150B TYROBP VENTX

Column: CAS-116-3066-s010.xlsx-Prostate_down-Prostate_M_114
Genes (186): ABCB10 ABCD2 ABHD16A ADAT3 AKAP19 AKIP1 ALG2 ANGPTL5 APOL4 ARID4A ARL4A ARL6 ATG12 ATP13A2 ATP6V0C B3GALT6 B3GAT3 B4GALT7 BCAP31 BCORL1 BORCS8 BRICD5 C9orf40 CASP8AP2 CBX1 CDC23 CEP57 CHD9 CLPTM1 CNPY2 CNTLN CNTN6 COASY CPAP CREG1 CWF19L2 DDX49 DERL2 DFFB DHFR DOHH DPM2 EIF2B5 ERAL1 ERMAP FAM174C FBXL20 FOXN3 G6PC3 GAB1 GANC GDPGP1 GEMIN2 GFUS GMPPB GPHRA GRIA4 GRP HERPUD2 HGH1 HMBS HMGB1 HMGXB3 HPGDS IGIP INSR IPO13 IRGQ ITIH2 JMJD4 JTB KATNA1 KATNBL1 KCNE2 KCNQ5 KDM3B KIF9 KLF12 KLHDC2 KPTN KRTAP13-2 LCA5 LRIG3 LRP3 LRPAP1 LRRCC1 LSM2 MAPRE2 MASTL MAX MBD5 MED26 MED30 MFF MIS18BP1 MLLT10 MON1A MPHOSPH8 MRPL21 MRPL27 MSTO1 MTF2 MTMR10 NADK NFATC2 NME7 NMT2 NPEPPS NSD3 NUP133 ODR4 OXR1 PALB2 PAQR8 PEMT PEX1 PFDN4 PGP PHF3 PIN4 PLAAT5 PLPPR2 PNMA5 POLR3H POMGNT1 POP4 PPARA PPP1R16A PSIP1 PSORS1C1 PSORS1C2 PTPA PYCR3 QTGAL RBM41 RNF38 RPP30 RUNX1T1 RYK SAMTOR SAP30L SCYL3 SELENOH SENP6 SKA2 SLC27A4 SLC35B1 SLC38A12 SMARCE1 SMG9 SNORC SPDYE10 SPIN4 SRSF6 STOX2 STX7 SULT1C4 SURF2 SYVN1 TAF1 TBC1D30 TBL2 TCFL5 TDRD3 THG1L TIAL1 TMEM186 TMEM208 TMEM245 TPRN TRADD TRIM27 TRIM65 TTF1 TUFM VPS37C VRK2 YDJC YJU2 ZDHHC15 ZNF189 ZNF227 ZNF235 ZNF835 ZNF883 ZNF891

Column: CAS-116-3066-s010.xlsx-Prostate_down-Prostate_M_152
Genes (84): ABCG5 ACACA ACER1 ADCY1 AFF3 AGBL5 ANPEP ARG2 ATP6V1D AURKC BTRC C1orf87 CBS CEP15 CFC1 CHRNA2 CIMAP3 CLIC6 CNPY3 COA3 COBL CPE DHRS7 DLGAP2 DOCK8 DPYS ELFN2 ENDOU EPHX2 ERP29 FLNB FOXA2 GLMP GLUD1 GMNC GSTK1 H2AC20 IGFBP3 KDELR1 LRRC9 LYSET MRPS9 NAAA NIPAL3 NXF2B PDILT PHGDH PITHD1 PLG POTEE POTEI POTEJ PTCRA RAB3D RAD51C RDH11 RDH12 RNF185 RNF41 RTN1 SCGN SEMA4G SFTPD SIDT2 SLC16A8 SLC22A3 SLC2A10 SLC7A4 SNRNP25 SPATA13 STEAP1 SUMF2 SVIP TDRD5 TERB2 TMEM132D TMEM254 TMEM268 TOM1L2 TSPAN12 USP28 ZDHHC4 ZNF233 ZNF532

Column: CAS-116-3066-s010.xlsx-Prostate_down-Prostate_M_1569
Genes (21): AGAP6 CC2D1B CD2BP2 CSRNP3 DDX39B ETV1 GORASP1 GPAT4 GRIPAP1 LIPA MGAT5B MIIP MYO1H NFIA RFC2 RMDN2 SPRY4 TMEM138 TNRC6B UBN1 ZNF598

Column: CAS-116-3066-s010.xlsx-Prostate_down-Prostate_M_176
Genes (51): ARFIP2 ATM CCDC22 CENPI CEP97 CLTA DUSP18 DYRK2 EDF1 EMG1 EWSR1 EXOSC1 FOXI2 GRK4 KRIT1 LYSMD1 MPHOSPH9 N4BP1 NANS NXPE3 PABIR2 PDP1 PET100 PLEKHA2 POFUT3 PRPF38B RASL10A RBM11 RNF40 SERTAD2 SNX30 SSBP2 SSU72 STX18 STX5 SUPT5H TASOR TCEANC2 TMED1 TMEM117 TMLHE TMPO TOM1 TRIM26 USP50 ZBTB8A ZC3H12A ZNF254 ZNF77 ZSCAN20 ZSWIM9
